Paper: PMC8477972 (part 3 of 3)
Source: Rummagene, which extracts columns of genes from supplementary tables. Genes are given as human symbols even where the study used another organism, and not in the table's order.

Column: Table_5.XLSX-Supplementary_Table_S3e-Unnamed_2
Genes (1059): AAMDC, AAR2, ABCB7, ABCC3, ABCG5, ABCG8, ABHD17B, ABHD5, ABRAXAS2, ABTB1, ACAA2, ACACB, ACAD8, ACLY, ACO2, ACOT9, ACOX2, ACSL6, ACVRL1, ADAM11, ADCY3, ADGRD2, ADORA2A, ADRA1D, ADSL, AGK, AGPAT2, AGPS, AHCYL2, AIFM2, AKAP17A, AKIRIN2, ALAS1, ALDH18A1, ALG12, ALG8, ALKBH2, AMOTL2, ANAPC1, ANAPC13, ANAPC16, ANAPC5, ANK1, ANKRD1, ANKRD13D, ANKRD22, ANKRD33, ANKRD37, ANKRD40, ANKS3, AP1M1, AP1S2, AP3D1, AP3M2, APOO, APPBP2, AREL1, ARF5, ARGLU1, ARHGDIB, ARHGDIG, ARID1A, ARID3B, ARL14EP, ARL3, ARL8B, ARNT, ARPC5L, ART4, ASB3, ASB4, ASB5, ASCC1, ASCC2, ASIC1, ASMT, ASMTL, ATF1, ATF3, ATF7IP2, ATL1, ATL2, ATP13A1, ATP13A2, ATP5IF1, ATP6V1G1, AVL9, B4GALT5, BAG3, BATF3, BBS10, BBS12, BBS5, BCCIP, BCL2L11, BCL7A, BEST4, BGLAP, BHLHE40, BICDL1, BLK, BLOC1S5, BMP2, BMP4, BNIP3, BORCS6, BPHL, BRD4, BTBD2, BTG1, BUB1, C5, CA3, CA5A, CAB39, CABP4, CABYR, CACNG5, CAMKK2, CAPN6, CARNS1, CASP10, CCDC102B, CCDC157, CCDC25, CCDC43, CCDC60, CCNE1, CCNO, CCR6, CCT7, CD14, CD164L2, CD93, CDC25A, CDC40, CDC42SE1, CDK5R1, CDKL1, CDKN1A, CDKN1B, CDKN2C, CDON, CEMIP2, CENPO, CEP290, CEP43, CEP57L1, CEP63, CEP76, CEP78, CFAP100, CFAP210, CFAP251, CFLAR, CHAC2, CHCHD4, CHCHD5, CHCHD7, CHEK1, CHERP, CHKB, CHRDL1, CHRNA10, CHRNA2, CHST3, CIB2, CIB3, CIITA, CISH, CIZ1, CLCF1, CLDN34, CLIC5, CLIP4, CLU, CLUH, CMTM8, CNDP2, CNEP1R1, CNNM1, CNOT4, CNP, CNTRL, COL6A1, COL6A2, COMMD6, COMP, COPS4, CORO1B, CORO1C, CPLANE2, CPLX3, CPT1B, CRABP1, CRADD, CRELD2, CREM, CRK, CRLF1, CROCC, CRTAP, CRTC1, CSDC2, CSK, CSPG5, CSTF3, CTBP2, CTPS1, CTSB, CTSC, CTSK, CTSL, CTSS, CUL2, CUTA, CWC15, CYSLTR2, DAPK1, DBF4B, DCBLD2, DCLK3, DCTN1, DDHD1, DDIT4, DDO, DDX20, DDX25, DELE1, DENND11, DGAT2, DHX29, DHX32, DIO3, DIP2B, DIPK1B, DMAC2L, DNAAF19, DNAJA4, DNAJB11, DNAJB12, DNAJB4, DNAJC12, DNAJC18, DNAJC27, DNAJC7, DNAJC8, DND1, DPYSL4, DRC10, DRD5, DRG1, DSN1, DUOX2, DUSP5, DYNC2LI1, DYNLRB2, E2F5, EBF4, ECHS1, ECSCR, EDEM1, EDRF1, EEF1AKMT2, EFL1, EFTUD2, EGF, EGFL7, EGR4, EI24, EIF1AX, EIF2AK2, EIF3G, EIF4A3, EIF4E, EIF4ENIF1, ELAC1, ELL, ELOC, ELP6, EMP2, EMX2, ENDOD1, ENPP4, ENPP5, ENTPD3, ENTPD7, ENTPD8, EPB41L1, EPHA2, EPHX2, ERI1, ERLEC1, ERP27, ESF1, ETAA1, ETFRF1, EXOC5, EXOG, EYA3, F2RL3, FAAH, FAM117A, FAM120A, FAM167A, FAM184B, FAM185A, FAM219B, FAM32A, FAM3C, FAM53B, FASTKD1, FBLN7, FBP1, FBXL2, FBXO41, FBXO42, FCF1, FGL2, FIGNL2, FKBP10, FKBP4, FKBP6, FKBP8, FKBP9, FKTN, FNIP1, FOXI3, FOXM1, FOXN4, FRMD6, FSD1, FSHB, FTCD, FZD2, FZD4, GAB2, GABARAPL1, GABRR1, GAL3ST1, GALNT1, GALR1, GATA4, GCC1, GCC2, GDAP1, GFAP, GFRAL, GGCT, GHRL, GINS1, GINS4, GIPC2, GJA9, GJC1, GKAP1, GLB1L2, GLDC, GLYCTK, GNB5, GNG2, GNRH1, GNS, GOLGA1, GOLGA2, GOT1, GPAT4, GPATCH3, GPD1L, GPN2, GPR19, GPR3, GPR6, GPR75, GPT, GRHL2, GRHPR, GRK2, GTF2B, GTPBP4, GZF1, HACD1, HACD2, HAO2, HARS1, HCRTR2, HEATR3, HECTD2, HEMK1, HEXD, HHEX, HIBCH, HIP1, HMGN2, HNRNPA3, HNRNPK, HNRNPM, HNRNPR, HPD, HRH1, HSBP1, HSF2BP, HSPA5, HSPB3, HSPB7, HTR7, HYI, HYKK, ICOSLG, ID3, IDH3A, IDH3B, IDO2, IFT20, IFT80, IFT81, IGSF9B, IK, IKBKB, IL12A, IL16, IL18R1, IL18RAP, IL1R1, IMPACT, INKA2, INO80C, INPP5F, INPP5K, INSR, INTS1, INTS4, INTS9, IRAG2, IRAK2, IREB2, IRF4, IRF7, IRS1, IRS2, ISCA1, ISCA2, ISYNA1, ITFG2, ITM2C, JAM3, KAT6A, KBTBD12, KBTBD2, KCNA4, KCNJ16, KCNK3, KCNK5, KCNRG, KCTD14, KCTD21, KCTD3, KCTD6, KCTD9, KDM2A, KDM4B, KDM5B, KIF11, KIF18B, KIF20B, KIF27, KIF2C, KLF2, KLF6, KLHL10, KLHL11, KLHL23, KLHL26, KLHL34, KLHL41, KLHL7, KRAS, KSR1, KXD1, KY, L2HGDH, LAP3, LARP4, LARP4B, LEO1, LHFPL4, LIN54, LIPG, LIPH, LRP2BP, LRRC14, LRRC41, LRRCC1, LRTM1, LSM3, LSM5, LSM6, LSS, LTBP2, LUC7L3, LY86, LY96, LYRM9, LYSMD1, LYSMD2, MAB21L3, MAFK, MAL, MALL, MALSU1, MAP2K3, MAP3K13, MAP7D2, MAPK4, MAPK8IP2, MARCHF3, MATCAP2, MBNL3, MCFD2, MCM2, MCM3AP, MCMBP, ME2, MED26, MED28, MEIOC, MERTK, METAP1, METTL22, METTL2A, MEX3B, MEX3C, MFHAS1, MFSD6, MGP, MICALL2, MICOS10, MINDY1, MKI67, MKKS, MKNK2, MLH1, MLYCD, MNT, MOB3A, MOGAT2, MORN3, MOS, MPC1, MPI, MPND, MPP4, MRC2, MRPL16, MRPL28, MRPL32, MRPL33, MRPS10, MRPS2, MSC, MSH5, MSTN, MTCH1, MTG1, MTMR14, MTREX, MUC5AC, MVB12A, MYCBP, MYD88, MYO1C, MYO5B, MYO5C, MZB1, NAA30, NANP, NAPB, NARF, NARS2, NATD1, NAV1, NCALD, NCAPD3, NCAPH2, NCBP3, NDUFA2, NDUFAF5, NDUFB3, NDUFV2, NECAP2, NEIL2, NENF, NFE2L2, NFIL3, NHLRC1, NID2, NINL, NKIRAS2, NKX2-2, NKX6-2, NKX6-3, NLK, NOC3L, NOD1, NOP56, NOS2, NPC2, NPHP1, NQO2, NR0B2, NR2E3, NR5A1, NRIP2, NSF, NSL1, NSMAF, NSMCE4A, NSUN4, NSUN5, NT5C3A, NT5C3B, NTF3, NUB1, NUBP1, NUDC, NUDT6, NUP42, NUP98, OAT, ODAD4, ODF2, ODF2L, OGFOD3, OLFM2, OLFML2A, OPN4, ORAI1, ORC3, OSBP, OSBPL8, OTOP1, OTUD3, P2RX4, PABPC1, PACC1, PAFAH1B1, PAOX, PAPSS1, PATL1, PATZ1, PAX6, PBX3, PBX4, PCBD1, PCBP3, PCDH12, PCSK1, PDC, PDE9A, PDHB, PDIA2, PDK4, PDLIM3, PDZD8, PENK, PER2, PES1, PFKL, PFN2, PGAP2, PGAP6, PGLYRP2, PHF19, PHF5A, PHOSPHO2, PHRF1, PI4KB, PIDD1, PIGV, PIK3IP1, PIM1, PIN1, PINX1, PISD, PKN2, PLAC9, PLAG1, PLAT, PLEKHF1, PLEKHH2, PLEKHM3, PLGRKT, PLXNB1, PM20D2, PMM1, PMP22, PNPLA2, PODXL2, POFUT2, POLR3C, POLR3H, POMGNT2, PPEF1, PPIG, PPIL6, PPM1D, PPM1M, PPP1CA, PPP1CB, PPP1R26, PPP1R8, PPP2R2D, PPP2R5A, PPP6C, PRADC1, PRDM6, PRDX4, PRG4, PRICKLE1, PRKAB1, PROCR, PRPH2, PRR14L, PRSS23, PRUNE1, PSAT1, PSMA2, PSMD11, PSMD4, PSMD5, PSMD9, PSMG2, PSMG3, PTAFR, PTGDR, PTGER2, PTGES2, PTGFR, PTK2B, PTPN2, PTPRCAP, PTPRS, PTRHD1, PUS7, PWWP2B, PXDC1, PXK, QDPR, RAB14, RAB35, RAB40B, RAB44, RABEPK, RACGAP1, RAD18, RAD54L, RAD9A, RALBP1, RAP1GAP2, RBM17, RBPJ, RBPMS2, RCN1, RDH8, RECQL4, RERGL, RFX5, RGCC, RGS22, RHBDD1, RHNO1, RHO, RHOF, RHOG, RHPN1, RINT1, RIPK1, RIPK2, RMDN2, RMI1, RNF11, RNF13, RNF152, RNF215, RNPEP, RP9, RPIA, RPL14, RPL17, RPL35, RPL7, RPLP2, RPP25, RPP30, RPS20, RPS6KA1, RPS6KB2, RPS8, RRAGC, RRP1B, RS1, RSF1, RWDD3, S100B, SACK1F, SAT1, SAV1, SBK1, SBSPON, SC5D, SCAI, SCAMP2, SCAMP5, SCARA3, SCG3, SCHIP1, SCN8A, SCNM1, SCRG1, SDCBP, SEC11A, SEC13, SEC14L2, SEC23IP, SEL1L3, SELPLG, SEMA6C, SEMA6D, SENP2, SESN3, SETD1B, SETD5, SETDB1, SFN, SFRP1, SFXN2, SFXN5, SGSM2, SH3RF3, SHD, SIN3B, SIRT1, SIX2, SKIC8, SLC12A2, SLC16A12, SLC18A2, SLC22A16, SLC25A20, SLC25A22, SLC25A28, SLC25A6, SLC28A3, SLC35A4, SLC35B3, SLC35E1, SLC35E4, SLC35F6, SLC44A1, SLC48A1, SLC5A9, SLC7A13, SLC7A6, SLC7A6OS, SMAD4, SMC3, SMCO3, SMYD5, SNAP25, SNN, SNX18, SNX31, SOCS5, SOX7, SOX9, SPAG6, SPAG9, SPATA6, SPECC1L, SPR, SPRY1, SPRYD7, SPX, SRGAP3, SRSF3, SSH1, SSH3, ST8SIA4, ST8SIA6, STAM, STAM2, STAMBPL1, STARD3NL, STARD5, STC2, STIM1, STING1, STK38, STRA8, STRADB, STT3A, STX12, STX3, SUCLG1, SUMF1, SVOP, SWI5, SYCE3, SYTL1, TAL2, TATDN3, TAX1BP1, TBC1D22B, TBCCD1, TCN2, TCP11L1, TCTN3, TEAD4, TECRL, TECTA, TEF, TEKT3, TEKT5, TENT4B, TEX36, TGFBR2, TGIF1, THAP9, THBD, THUMPD2, THUMPD3, THYN1, TIAL1, TIMM44, TIMP4, TLK2, TM9SF2, TMC3, TMCO6, TMEM11, TMEM114, TMEM119, TMEM120B, TMEM158, TMEM164, TMEM203, TMEM222, TMEM233, TMEM237, TMEM38A, TMEM38B, TMEM41A, TMEM43, TMEM52B, TMEM53, TMEM59L, TMEM70, TMEM72, TMEM97, TMOD4, TMPPE, TMPRSS12, TMT1A, TMTC3, TNFAIP1, TNFSF15, TNKS2, TOB1, TOB2, TOLLIP, TOP1MT, TPR, TPRA1, TRA2B, TRDMT1, TRIM13, TRIM50, TRIP4, TRUB2, TSPAN3, TSPAN5, TTC39A, TTLL2, TUT7, TVP23A, TWF2, TWSG1, TXNDC5, UBE2H, UBE2V2, UBE2W, UBXN10, UBXN2B, UCHL3, UFSP2, ULK3, UNC5B, UNC93A, UNG, UPRT, UROC1, UROS, USE1, USP30, USP35, USP6NL, UTP25, VBP1, VDAC3, VHL, VIM, VPS16, VPS26B, VPS26C, VWA5B1, WASHC5, WBP11, WDR12, WDR17, WDR37, WDR45B, WDR55, WDR72, WDR82, WDR91, WDTC1, WFIKKN2, WFS1, WHRN, WIZ, WNT16, WNT3, WSCD1, XKR8, XPC, XRN2, YAF2, YBEY, YBX3, YJU2, YLPM1, YTHDF2, YWHAE, YWHAZ, ZBED1, ZBED4, ZBTB17, ZBTB24, ZC3H6, ZC3H7B, ZC3HC1, ZCRB1, ZDHHC18, ZMAT2, ZNF462, ZNF609, ZNF618, ZNF687, ZNF777

Column: Table_5.XLSX-Supplementary_Table_S3f-Unnamed_1
Genes (1717): A1CF, A4GNT, AADAC, AAK1, ABCA4, ABCC1, ABCC2, ABHD12B, ABHD15, ABHD6, ABI1, ABI3, ACACB, ACADL, ACAP3, ACAT2, ACOD1, ACOT11, ACOT8, ACSL1, ACSL3, ACSM3, ACTL7A, ACVR1C, ACVR2A, ACYP2, ADAM11, ADAM33, ADAMTS5, ADAMTS9, ADARB1, ADCY5, ADCY7, ADGB, ADGRA3, ADGRB1, ADGRG5, ADGRL2, ADIG, ADORA3, ADRB3, ADSS2, ADTRP, AEBP2, AFG2A, AFG3L2, AGK, AGR3, AGT, AGTRAP, AGXT, AHSG, AIFM1, AK8, AK9, AKAP14, AKAP5, AKIRIN2, AKNA, AKTIP, ALB, ALDH9A1, ALDOB, ALG11, ALKAL2, ALKBH5, ALKBH8, ALPL, ALS2, ALYREF, AMBP, AMER3, AMH, AMIGO2, AMOT, AMPD3, AMPH, ANAPC10, ANAPC13, ANAPC7, ANGPT1, ANGPT4, ANGPTL2, ANKFN1, ANKRD1, ANKRD33, ANKRD37, ANKRD42, ANKRD66, ANKS1A, ANKS6, ANLN, ANO3, ANO5, ANTXR2, ANXA10, AOC1, AP2A2, APMAP, APOB, APOD, APOH, APPBP2, AQP2, AQP8, ARC, ARF4, ARFIP2, ARFRP1, ARHGAP1, ARHGAP22, ARHGAP28, ARHGEF10, ARL11, ARL16, ARL5B, ARPC5, ARR3, ARRDC2, ART4, ASB6, ASIP, ASMT, ASNSD1, ASPG, ASPN, ASZ1, ATF7IP, ATG14, ATIC, ATL2, ATP1B4, ATP2C1, ATP4B, ATP5IF1, ATP6V0A1, ATP6V0E1, ATP8B3, ATP9A, AVPR1B, AXDND1, B3GALT5, B3GALT6, B3GNT4, B4GALT6, BACH1, BAIAP2L1, BBOX1, BBS12, BCCIP, BCL2, BCL2L11, BCL2L14, BCO2, BDKRB1, BEND3, BEST4, BFSP1, BHLHE41, BICDL1, BLOC1S2, BLOC1S6, BMP2, BMPER, BPNT1, BRAP, BRDT, BRWD3, BSX, BTBD17, BTBD7, C1QL1, C1QL3, C1QL4, C1QTNF7, C2CD4C, C5, C8A, C8G, CA3, CA5A, CA7, CAB39, CABLES1, CACNA1D, CACNA1E, CACNG1, CADM2, CALCB, CAMK1G, CAMK2B, CAMLG, CAPN13, CAPN7, CAPRIN1, CAPZA2, CARD11, CARNS1, CARS1, CASP3, CASQ1, CASR, CAVIN4, CBL, CBX6, CCDC152, CCDC157, CCDC172, CCDC33, CCDC40, CCDC43, CCDC61, CCDC70, CCDC78, CCDC93, CCK, CCKAR, CCL17, CCN2, CCNA1, CCNA2, CCNG1, CCNK, CCP110, CCR10, CCR7, CCR9, CCSER2, CD101, CD47, CD59, CD83, CD9, CDC16, CDC40, CDC42BPA, CDC42BPB, CDCA7L, CDH12, CDH9, CDHR4, CDHR5, CDK13, CDK3, CDK6, CDKL1, CDR2, CDS2, CEBPB, CELF3, CELF4, CEMIP, CENPE, CENPT, CEP131, CEP19, CEP350, CEP41, CERCAM, CERS3, CERS6, CFAP100, CFAP20, CFAP263, CFAP36, CFAP44, CFAP58, CFLAR, CGA, CGGBP1, CHAC2, CHCHD3, CHGA, CHMP1B, CHMP3, CHMP4B, CHMP5, CHRNA10, CHRNA4, CHST13, CHST3, CIB3, CILP, CIMAP3, CIMIP4, CISH, CKMT2, CLASP2, CLDN11, CLDN19, CLINT1, CLIP2, CLK1, CLN5, CLTC, CLTRN, CLU, CLVS1, CMC4, CMTM3, CNIH3, CNOT2, CNOT8, CNPY3, CNTF, COA8, COCH, COIL, COL27A1, COL8A1, COP1, COPS5, COPS7B, COQ6, CP, CPB1, CPNE8, CPQ, CPSF6, CRACR2B, CREB1, CREB3L3, CREBRF, CREG1, CREM, CRLF2, CRTAP, CRTC2, CRY2, CRYAA, CRYBA4, CRYBB2, CRYBB3, CRYGN, CSF1, CSK, CSMD1, CSMD3, CSNK2A2, CTDSP1, CTH, CTHRC1, CTSC, CUL4A, CUL5, CUTC, CX3CL1, CXCL13, CYLD, CYTL1, DACH1, DACT2, DAZL, DBT, DCT, DDIT4, DDX27, DDX31, DDX4, DDX47, DDX60, DECR2, DENND1A, DES, DESI1, DET1, DEXI, DFFA, DGKB, DGKI, DHX37, DHX9, DIMT1, DIO1, DIO3, DIP2C, DIXDC1, DLAT, DLD, DLX4, DLX6, DMRT3, DMRTB1, DNAAF11, DNAAF5, DNAH14, DNAH3, DNAH7, DNAI3, DNAI7, DNAJB13, DNAJB8, DNAJC15, DNAJC16, DNAJC19, DNAJC7, DNASE1L3, DNMT3B, DNTTIP2, DOCK8, DOK3, DPY30, DPYSL2, DPYSL3, DPYSL4, DRAM1, DRC10, DRC3, DRD2, DRD3, DSE, DSG2, DTHD1, DTNA, DUSP22, DUSP26, DUSP28, DUSP5, DVL3, DYNAP, DYNLL1, DYNLRB1, DYNLT4, EAF1, EAF2, EBAG9, EBF2, EBF3, ECH1, ECT2, EDA2R, EDN3, EDRF1, EEA1, EFCAB11, EFHD2, EFR3B, EGLN1, EGLN3, EGR1, EGR4, EIF2B3, EIF2S1, EIF2S3, EIF3B, EIF3M, EIF4E1B, ELMO2, ELMOD1, ELOVL4, ELP3, EML5, EN1, ENKD1, ENO2, ENO4, ENOX2, ENTPD8, EOMES, EPAS1, EPB41L1, EPC2, EPHA8, EPHB2, EPM2A, EPSTI1, ERC1, ERGIC1, ERI3, ERICH3, ERICH5, ERICH6, ESD, ESM1, ESYT3, ETFDH, ETV7, EVPL, EXOSC3, EXT1, EZH2, F13A1, F9, FAAH, FAAH2, FABP1, FABP3, FAM110D, FAM117A, FAM131B, FAM13B, FAM161B, FAM162B, FAM167A, FAM167B, FAM234A, FAM240A, FAM43B, FARP2, FASTKD5, FATE1, FBXL13, FBXL5, FBXL6, FBXO10, FBXO16, FBXO21, FBXO22, FBXO30, FBXO43, FBXW4, FBXW7, FCHSD2, FECH, FERD3L, FETUB, FEZF2, FFAR4, FGB, FGF16, FGF23, FGF3, FGF4, FGF7, FGF9, FGFR3, FHL3, FHL5, FICD, FIGNL1, FKBP10, FKBP14, FKBP15, FKBP3, FKBP7, FLNB, FOS, FOSL2, FOXE3, FOXJ1, FOXM1, FOXN2, FOXN3, FRMD1, FRMD6, FRMD7, FRMPD2, FSTL5, FUCA2, FUNDC2, FUT7, FUT9, FZR1, GABARAPL2, GABBR2, GABRA6, GABRG2, GABRR1, GAD2, GADD45B, GADD45G, GADL1, GALNT15, GALR2, GAREM2, GAS2L2, GAS7, GATA3, GATA4, GATA6, GBF1, GC, GCFC2, GCG, GCGR, GCLM, GCN1, GCNT7, GDAP1L1, GDF7, GDI2, GDNF, GDPD4, GFOD1, GFRA4, GFRAL, GGA3, GGT5, GHRL, GINM1, GIP, GIPC3, GJA10, GJA3, GJB7, GLDC, GLIS3, GLP1R, GLRA1, GLRA2, GMNC, GNAI1, GNAZ, GNRH1, GOLT1B, GP1BB, GP9, GPA33, GPC1, GPC4, GPC5, GPHN, GPLD1, GPR12, GPR139, GPR157, GPR160, GPR161, GPR19, GPR25, GPR26, GPR3, GPR55, GPR75, GPR83, GPR88, GPX2, GPX7, GRAMD1C, GRAMD2B, GREB1, GRIK3, GRM5, GRSF1, GSC2, GSTK1, GSTT2B, GSX1, GTF2A1, GTF2A1L, GTF3A, GTPBP1, GTPBP2, GTSF1, GUCA1A, GUCA1B, GUCY2F, GYS2, HADHA, HAO1, HAO2, HCK, HCN4, HCRT, HDAC1, HDAC4, HDDC2, HDHD2, HDHD5, HECA, HELT, HERC4, HERPUD2, HEXIM1, HEY2, HGD, HINT2, HIPK4, HMG20A, HMGA2, HMGCL, HNRNPH3, HNRNPU, HOOK3, HORMAD1, HOXA10, HOXA3, HOXA9, HOXB9, HOXC13, HOXC4, HOXC5, HOXD13, HP1BP3, HPCA, HPD, HPGD, HPS5, HRG, HSD11B2, HSD17B7, HSPA13, HSPA9, HSPB2, HSPB7, HTR2A, HTR2C, IAPP, IARS1, IBTK, ICOSLG, IDNK, IFITM10, IGFALS, IGFBP1, IGLL1, IGSF11, IGSF21, IKZF5, IL10RB, IL11RA, IL15RA, IL17RA, IL18BP, IL18R1, IL18RAP, IL1B, IL1RAPL1, IL20RB, IL21R, IL22, IL22RA2, IL33R, IL4I1, IL6, IMPACT, IMPDH2, IMPG2, INA, ING5, INO80, INO80C, INS, INSL5, INSRR, INTS6, IPO13, IQCJ, IRF1, IRF2, IRX4, ISCA1, ISCA2, ISCU, ITGB6, ITIH2, ITIH3, ITIH5, ITPA, ITSN2, JAKMIP1, JAM2, JCAD, JCHAIN, JKAMP, KAT6A, KATNBL1, KBTBD4, KCNA10, KCNB2, KCNC2, KCND3, KCNE2, KCNE3, KCNE4, KCNG3, KCNH4, KCNH8, KCNJ10, KCNJ13, KCNJ16, KCNJ3, KCNK2, KCNN2, KCNQ3, KCNT2, KCNV1, KCNV2, KCTD15, KCTD18, KCTD4, KCTD6, KIAA0319, KIAA0319L, KIF26A, KIF9, KLC4, KLF15, KLHL12, KLHL17, KLHL34, KLHL40, KLHL7, KMO, KNG1, KPNA2, KPNA3, KPNB1, KYAT1, L3MBTL1, L3MBTL3, LACC1, LAMA3, LAMA4, LAMB4, LAMC2, LAMP2, LAMP3, LANCL1, LARGE2, LARP6, LARS2, LBR, LCA5L, LCT, LCTL, LDLRAD3, LDLRAP1, LECT2, LEF1, LGALS1, LGI3, LHX1, LHX3, LHX5, LIMS1, LIN28A, LINGO2, LMAN2L, LMNB2, LMOD1, LMX1A, LNX1, LPCAT2, LPCAT3, LRIG2, LRP12, LRP2, LRP3, LRP6, LRRC32, LRRC38, LRRC39, LRRC45, LRRC46, LRRC49, LRRC66, LRRC7, LRRC75A, LRRC8C, LRRCC1, LRRFIP1, LRRTM4, LSM6, LSMEM1, LYPLA1, MAFK, MAGI1, MAGI2, MAIP1, MALT1, MAMDC4, MAML1, MAN1A1, MANSC4, MAP1B, MAP2K3, MAP3K14, MAP3K4, MAP3K7, MAP3K9, MAP4K3, MAPK1IP1L, MAPKAP1, MAPKAPK2, MAPKAPK5, MAPKBP1, MARVELD1, MARVELD3, MAS1, MASP2, MATN3, MB, MB21D2, MBNL1, MBNL2, MBOAT4, MC1R, MCCC2, MCF2L, MCHR1, MCHR2, MCM5, MED1, MED10, MED6, MEI4, MEIS2, MEP1B, METAP1, METRNL, METTL2A, METTL9, MEX3C, MFAP5, MFHAS1, MFN2, MFSD2A, MGAT4B, MID1, MIEF1, MILR1, MINAR2, MINPP1, MLANA, MLNR, MLXIP, MMD, MMP7, MMP9, MMRN1, MOCS3, MORF4L1, MOS, MOV10L1, MPHOSPH10, MPP1, MPP4, MRAS, MRM3, MRPL10, MRPL20, MRPL30, MRPL34, MRPL35, MRPL37, MRPL38, MRPS17, MRPS28, MRPS31, MRPS5, MSANTD2, MTHFD2, MTHFR, MTMR9, MUC6, MUSTN1, MUTYH, MYBPC1, MYCBP, MYCBP2, MYLK4, MYO10, MYO15A, MYO16, MYO1C, MYOM1, MYRFL, MZB1, N4BP2L2, NAA50, NADK2, NAF1, NALCN, NALF1, NANOS1, NASP, NATD1, NCAN, NDFIP1, NDUFA11, NDUFAF4, NDUFAF7, NDUFB5, NDUFB9, NDUFS3, NEIL2, NEK5, NEK6, NEUROD2, NEUROD6, NEXN, NFE2L3, NFKBIZ, NFYC, NHLRC2, NHLRC4, NIF3L1, NIFK, NIM1K, NIPA2, NIPSNAP2, NIPSNAP3A, NKAIN4, NKX2-1, NLK, NLRC4, NME4, NME8, NMNAT1, NNT, NODAL, NOL4, NOP56, NOX5, NOXO1, NPC1, NPEPL1, NPFFR2, NPHP1, NPHS2, NPPB, NPRL2, NPSR1, NPVF, NR0B2, NR1H4, NR2E1, NR4A3, NR5A1, NRAS, NRDE2, NRIP3, NRN1, NRN1L, NSD2, NSUN7, NT5C2, NTMT2, NTN4, NTNG2, NTPCR, NUCB2, NUDT16L1, NUDT8, NUFIP2, NUP35, NUP42, NVL, NXNL1, NXNL2, NXPH1, NYAP2, NYX, OAZ1, OCA2, OCIAD2, ODAD4, ODC1, OLFM2, OLFM3, ONECUT1, ONECUT3, OPHN1, OPLAH, OPN1LW, OPN4, OPRD1, OPRK1, ORAI1, ORC3, OSBPL10, OSBPL1A, OSBPL2, OSBPL3, OTOG, OTOGL, OTOP1, P2RY4, P3H1, PABPC4, PACRGL, PACSIN3, PAG1, PAK5, PARP8, PASK, PAX2, PAX7, PCBD1, PCDH10, PCDH17, PCDH20, PCGF5, PCMTD1, PCMTD2, PCNX2, PCSK5, PCYT1B, PCYT2, PDAP1, PDC, PDCD1, PDCD2, PDE10A, PDE5A, PDE6C, PDE9A, PDGFRL, PDIA2, PDIA4, PDIA6, PDLIM3, PDPR, PDS5B, PDX1, PDYN, PDZD9, PDZK1, PEX12, PEX2, PFKFB3, PGAP4, PGAP6, PHACTR4, PHF24, PHF6, PHKB, PHLPP1, PHYKPL, PICALM, PIGH, PIGP, PIK3IP1, PIK3R3, PIN4, PIP4K2A, PISD, PKD1L2, PKD2L1, PLB1, PLCB2, PLEKHF1, PLEKHG7, PLEKHS1, PLIN1, PLK3, PLLP, PLPBP, PLXDC1, PLXNC1, PMCH, PMEL, PMFBP1, PNPLA1, PNPO, PODXL2, POGLUT1, POMC, POMGNT1, POU1F1, POU6F2, PPIL6, PPM1D, PPP1CB, PPP1CC, PPP1R17, PPP1R1B, PPP1R2, PPP1R27, PPP1R36, PPP2R5A, PPP2R5E, PPP3R1, PRAG1, PRDX4, PRG4, PRIM2, PRKAR1B, PRKD3, PRKDC, PRKN, PRLH, PRMT8, PRNP, PROK2, PROKR1, PROS1, PROZ, PRPF38A, PRPSAP2, PRR16, PRR22, PRR29, PRRG1, PSPH, PTAR1, PTCH2, PTGS1, PTGS2, PTPN21, PTPN6, PTPN7, PTPRN2, PTPRQ, PTPRZ1, PTX3, PXDN, PXYLP1, QRFP, QRFPR, QRICH1, QSOX2, QTGAL, R3HDML, RAB14, RAB17, RAB21, RAB31, RAB33A, RAB33B, RAB36, RAB38, RAB3GAP2, RAG1, RAG2, RANBP1, RAP1B, RAPGEF4, RAPGEF6, RASEF, RBBP7, RBL2, RBM11, RBM12B, RBM24, RBM41, RBM46, RBP3, RBP7, RD3L, RDH8, REL, REN, REP15, REPS1, RER1, RERGL, REST, RETREG1, RETSAT, REV3L, RFLNB, RFX3, RFX4, RFX6, RFX8, RGMB, RGS10, RGS13, RGS16, RGS4, RGS6, RGS8, RGS9BP, RGSL1, RHBDL1, RHOF, RHOQ, RHOT1, RHPN2, RIC3, RIGI, RILPL1, RIMKLB, RIMS2, RIN3, RIPK1, RIT2, RITA1, RLBP1, RMDN2, RNF11, RNF14, RNF146, RNF152, RNF214, RNF220, RNF32, RNPS1, RORB, RP1L1, RPGR, RPH3A, RPL38, RPP25, RPRD1A, RPRML, RPS19BP1, RPS6KA5, RRAD, RRH, RRM2B, RRP36, RS1, RSAD2, RSL1D1, RSL24D1, RSPH1, RSPH3, RTKN2, RTN4, RUNDC3A, RYK, S100A1, S1PR1, S1PR3, SAMD9L, SASH1, SAT1, SAXO2, SAXO5, SBNO1, SBNO2, SCAF4, SCHIP1, SCN2A, SCN4B, SCNN1D, SCRG1, SCRN3, SDF2, SDF4, SDHD, SEC16B, SEC24D, SEC62, SEC63, SELENOF, SEMA7A, SENP5, SEPSECS, SERPINA10, SERPINF2, SETD9, SF3B5, SFR1, SFRP4, SGCD, SGCE, SGSM2, SH2D1A, SH2D5, SH3BP5, SH3GLB2, SH3TC1, SH3TC2, SHD, SHISA2, SHISA9, SHOX2, SHROOM1, SIGIRR, SIM1, SIRAL2, SIRT6, SIX2, SKOR1, SKOR2, SLC12A1, SLC12A4, SLC13A4, SLC15A1, SLC15A4, SLC16A3, SLC16A8, SLC17A6, SLC18A3, SLC1A4, SLC22A7, SLC23A1, SLC23A2, SLC24A5, SLC25A1, SLC25A12, SLC25A17, SLC25A25, SLC25A26, SLC25A42, SLC25A5, SLC26A3, SLC26A4, SLC26A5, SLC2A6, SLC30A6, SLC30A8, SLC35A4, SLC35E1, SLC35F2, SLC35G1, SLC38A1, SLC38A10, SLC38A2, SLC38A8, SLC39A10, SLC39A12, SLC39A14, SLC39A8, SLC39A9, SLC45A1, SLC51A, SLC51B, SLC5A3, SLC60A2, SLC66A2, SLC67A2, SLC6A17, SLC7A2, SLC9A4, SMAP1, SMARCA2, SMARCC2, SMCR8, SMOC2, SMOX, SMS, SNAP91, SNPH, SNRK, SNTN, SNX10, SNX30, SOCS3, SOX4, SOX9, SPARC, SPATA1, SPATA2, SPEF1, SPIC, SPINK2, SPIRE1, SPON2, SPP2, SPSB1, SRCIN1, SRD5A1, SREBF2, SREK1IP1, SRI, SRM, SRP68, SRSF5, SSPN, ST6GALNAC1, ST8SIA2, STAB2, STARD3, STEAP1, STK11, STK17B, STK3, STK32A, STK32C, STK36, STOX1, STRA8, STRN, STRN3, STT3B, STX3, STX7, SULT6B1, SUSD2, SV2B, SVOPL, SYAP1, SYCE3, SYCP2, SYNDIG1L, SYNGR1, SYNJ2, SYNPO, SYPL1, TAF1, TAF1D, TAF4B, TAF7L, TAF8, TAFA3, TBC1D15, TBC1D16, TBC1D9, TBC1D9B, TBCEL, TBP, TBX10, TBX19, TBX4, TBX5, TCERG1, TCERG1L, TCF20, TCF24, TCIRG1, TCP11L2, TDG, TDRD15, TDRD9, TDRKH, TEKT5, TERT, TEX11, TFAP2E, TFPI2, TG, TGFBR2, TGM4, THAP9, THUMPD3, THYN1, TIAM2, TIMM22, TINAG, TLE2, TLL2, TLR7, TM6SF2, TMC2, TMED5, TMEM106B, TMEM135, TMEM140, TMEM168, TMEM17, TMEM174, TMEM182, TMEM201, TMEM207, TMEM215, TMEM231, TMEM240, TMEM254, TMEM263, TMEM268, TMEM60, TMEM71, TMEM72, TMEM80, TMEM81, TMEM82, TMEM98, TMOD4, TMPO, TMPPE, TMPRSS15, TMPRSS7, TMPRSS9, TMX1, TNFAIP1, TNFAIP2, TNFRSF14, TNFRSF18, TNFRSF19, TNFRSF25, TNFSF13B, TNIP1, TNIP3, TNR, TNRC6B, TOB1, TOP2B, TOPAZ1, TPBG, TPD52, TPM4, TPO, TPRN, TRAF7, TRANK1, TRAPPC2L, TRAPPC3L, TRIM42, TRIM71, TRIOBP, TRMT10C, TRMT11, TRMT9B, TRPC5, TRPC7, TRPM3, TRPV3, TRPV5, TSEN15, TSKU, TSNAXIP1, TSPAN10, TSPAN18, TSPAN19, TTC28, TTC39C, TTF1, TTLL5, TUB, TUBGCP3, TULP3, TUT4, TYR, TYRP1, UBC, UBE2J2, UBE2T, UBE2Z, UBFD1, UBR3, UBR5, UBXN10, UCHL3, UNC119B, UNC13A, UNC45B, UNC5A, UPB1, UQCC5, URB2, UROC1, UROS, USH1G, USO1, USP10, USP18, USP28, USP42, USP5, USP7, UTS2R, VAPA, VAPB, VASH1, VAV1, VAX2, VCAM1, VEGFD, VOPP1, VPS11, VPS16, VPS26A, VPS39, VPS4A, VPS50, VPS8, VRK2, VSTM2A, VSTM5, VSX2, VTA1, VTCN1, VTI1B, VWA3A, VWA5B1, VWCE, WAPL, WASF3, WDPCP, WDR20, WDR45B, WDR64, WDR77, WDR89, WEE2, WFDC3, WFIKKN1, WFS1, WHAMM, WHRN, WIPI2, WNK1, WNK3, WNT16, WNT8A, WNT8B, XG, XIRP1, XKR4, XKR9, XPNPEP2, XPNPEP3, XPOT, XRRA1, YIPF4, YIPF5, YJEFN3, YPEL1, YWHAG, YWHAH, YWHAZ, ZAR1L, ZBTB2, ZBTB26, ZBTB34, ZBTB39, ZBTB42, ZBTB43, ZBTB5, ZBTB8B, ZC3H12C, ZC3H12D, ZC3H7A, ZCCHC10, ZCCHC17, ZDHHC12, ZDHHC6, ZIC2, ZIC3, ZIC4, ZMYND8, ZNF385B, ZNF395, ZNF408, ZNF507, ZNF536, ZNF697, ZNF76, ZNF804B, ZNHIT6, ZWILCH, ZZZ3

Column: Table_4.XLSX-Supplementary_S5b-Unnamed_4
Caption: T were enriched in DNA binding (molecular function), and nucleosome and nucleus (cellular components) (**Supplementary Table 4**)  Significant gene ontology (GO) terms for cis/trans target genes of DE-lncRNAs  Click here for additional data file
Genes (58): ADORA2A, ADPRM, AMT, ANGPT1, ANGPT4, ARMC10, ATIC, BLCAP, C3, C7, CCDC181, CLU, CMKLR2, DFFA, DNASE1L3, DUSP28, FGG, GZF1, HAO1, HSF2BP, HSPH1, ITIH2, LRRC28, LYSMD4, MAML1, MATN3, MCOLN3, NAMPT, NECAB3, NFIL3, NUDCD3, NUP42, OAT, OSR2, OTUD1, PAIP2B, PGPEP1L, PHACTR4, PRG4, PYGO1, RCAN3, RETREG1, SCNN1D, SERINC5, SFT2D2, SGSM1, SLC35F2, SLC60A2, SNAP91, STIMATE, TAF1D, TG, TMEM184C, TMEM26, TMEM71, TRMT10C, TXLNB, ZCCHC10

Column: Table_2.XLSX-Supplementary_Table_S2d-Table_S2d_Significanly_differential_expressed_genes_between_uninfected_and_tolerable_birds
Caption: 771 lncRNAs were differentially expressed, including 422 up-regulated and 349 down-regulated (Figure 2A and **Supplementary Table 2A**)  Significantly differentially expressed (DE) lncRNAs and DE genes among control (N), susceptible (S), and tolerant (T) pigeons. DE-lncRNA (a) and DE genes (b) within N vs. S; DE-lncRNA (c) and DE genes (d) within N vs. T; DE-lncRNA (e) and DE genes (f) within S vs. T  Click here for additional data file
Genes (81): ACAD9, ADORA2A, ADPRM, AGBL1, AMT, ANGPT1, ANGPT4, ARMC10, ATIC, BLCAP, C3, C7, CCDC181, CLU, CMKLR2, COMP, CRISPLD2, DAPL1, DCK, DFFA, DGKK, DNASE1L3, DUSP28, ELP6, FGG, GPRC5B, GTPBP10, GZF1, HAO1, HSF2BP, HSPH1, ITIH2, LRRC28, LYSMD4, MAML1, MATN3, MCOLN3, NAMPT, NECAB3, NFIL3, NUDCD3, NUP42, OAT, OIT3, OSR2, OTUD1, PAIP2B, PGPEP1L, PHACTR4, PRG4, PRKG2, PRSS35, PYGO1, RCAN3, RETREG1, RGS11, SCNN1D, SERINC5, SFT2D2, SGSM1, SLC19A2, SLC35F2, SLC60A2, SMAD4, SNAP91, SOD3, STIMATE, SULT4A1, TAF1D, TG, TMEM184C, TMEM26, TMEM71, TRMT10C, TRPM6, TXLNB, UGP2, USH1C, WWTR1, ZCCHC10, ZMAT3
